Paper: PMC9356206
Gene lists read by software from the paper's tables and supplementary files (Rummagene). Names were converted to human gene symbols, whatever the organism studied; row order is not kept.

Column: mmc1.xlsx-Sheet1-mutgene1
Caption: Multimedia component 1
Genes (80): AKT1, AKT2, AR, ATM, ATRX, BCL2A1, BMPR1A, BRAF, BRCA1, BRCA2, CCND1, CCNE1, CDH1, CDK8, CHD2, CHD3, CHEK2, CIC, CTCF, DDR1, DNMT3A, EGFR, EMSY, EPAS1, EPHA2, ERBB2, ERBB3, ERBB4, ESR1, FAT1, FGFR1, FGFR4, FLT1, GNAQ, HSP90AA1, IDH1, IGF1R, IKBKE, INPP4B, ITPR1, JAK1, JAK2, KDM5C, KDR, KMT2A, KRAS, LRP1B, LRRC7, MAPK3, MET, MSH3, MTOR, NF1, NOTCH1, NOTCH2, PALB2, PDGFRA, PDIA5, PI4KA, PIK3CA, PIK3CB, PIK3R2, PMS2, PREX2, PRKAA1, PTCH2, PTEN, PTPN11, PTPRD, RAF1, RB1, SF3B1, SLX4, SMO, STAT3, TET2, TP53, TSC2, ULK3, ZFP36L2

Column: mmc1.xlsx-Sheet1-mutgene2
Caption: Multimedia component 1
Genes (104): ABCA13, ABL2, AKT1, AKT2, ALK, APC, AR, ARAP3, ARID1A, ARID2, ATM, ATR, ATRX, AURKA, BCOR, BRCA1, BRCA2, CDC73, CDH1, CDH23, CDK13, CDK8, CDKN2A, CHEK2, CIC, CREBBP, CTNNB1, CUX1, DNMT3A, DOT1L, EGFR, EMSY, EPOR, ERBB2, ERCC1, ERCC3, ERG, ESR1, EZH2, FANCA, FANCG, FANCM, FAT1, FAT2, FBXW7, FGFR1, FGFR2, FLT1, FLT4, FOXA1, FOXL2, FOXP1, GAB2, GATA3, GNAS, GRIN2A, HRAS, IGF1R, INPP4B, JAK1, JAK2, KDM5A, KDR, KIF13A, KMT2C, KRAS, MAP2K1, MAP3K1, MDM2, MED12, MRTFA, NBN, NCOR1, NF1, NKX2-1, NOTCH1, NOTCH3, NOTCH4, NRP2, NTRK1, P4HB, PAK3, PALB2, PDCD1LG2, PIK3CA, PMS2, POM121L12, PTCH2, PTEN, RAD50, RB1, RBM10, RET, SETD2, SF3B1, SLX4, SMARCA4, SPEN, STAG2, SYNCRIP, TERT, TP53, TP73, TSC2

Column: mmc1.xlsx-Sheet1-mutgene3
Caption: Multimedia component 1
Genes (105): ABL1, ACIN1, ACTB, AKT1, AKT2, ALK, AMER1, APC, AR, ARID2, ATP12A, ATR, AURKA, AXIN2, BCL2L11, BCOR, BMPR1B, BRAF, BRCA2, C1QA, CACNA1E, CBFB, CBL, CCND1, CCNE1, CDC73, CDH11, CDH23, CDKN1B, CDKN2A, CDKN2B, DAXX, DDR1, DICER1, DNMT3A, DOT1L, EGFR, EMSY, ERBB2, ESR1, FAT1, FGF10, FGF3, FGFR1, FGFR2, FLT3, FLT4, FOXA1, GATA3, GNAS, HDAC4, IDH2, INPP4B, IRS2, JAK2, KMT2C, LRP1B, MAP3K1, MED12, MEF2B, MET, MSH2, MTOR, MYH9, NCOR1, NF1, NOS1, NOTCH1, NOTCH4, NPM1, NSD1, NTRK1, PALB2, PAX5, PDGFRB, PIK3CA, PIK3CG, PIK3R1, PIK3R2, PMS2, POM121L12, POT1, PRDM1, PTCH2, RET, RHOA, ROS1, RPS6KB1, RUNX1, SERPINB3, SF3B1, SMAD2, SMO, SPEN, SRGAP3, SRSF2, STAT3, SYNCRIP, TBX3, TET2, TP53, TP73, TSC1, TSC2, XPO1

Column: mmc1.xlsx-Sheet1-mutgene4
Caption: Multimedia component 1
Genes (103): ABL2, ABRAXAS1, ACVR1B, ALK, ANKRD11, AR, ARID1A, ARID1B, ATM, AURKA, BAP1, BCL6, BCOR, BLM, BMPR1A, BRINP3, C1S, CARD11, CASQ2, CBFB, CCND1, CCNE1, CDH1, CDH23, CDK12, CHEK2, CREBBP, DDR1, DDR2, DDX3X, DNMT3A, EME2, EMSY, EPHA5, ERBB2, ERBB3, ERG, ESR1, EZH2, FANCA, FANCG, FAT1, FAT2, FBXW7, FLT3, FLT4, FMN2, FOXA1, GATA3, GRIN2A, H3C10, H3C2, HLF, IDH1, IGF1R, INPP4B, JAK1, JAK2, KIT, KMT2C, LZTS1, MAP2K4, MAPK3, MED12, MET, MTOR, MYCN, NAV3, NDUFA13, NF1, NOTCH1, NOTCH3, NPM1, NTRK3, OR4A15, PDCD1, PIK3CA, PIK3R2, PMS1, POT1, PTCH2, PTEN, RAF1, RBM10, RECQL, RET, RHOH, RICTOR, ROCK1, RPS6KB1, SETD2, SLX4, SMARCA4, STK11, TBX3, TET2, TIMM44, TP53, TP73, TPH2, WASF3, XPO1, ZMAT3

Column: mmc1.xlsx-Sheet1-mutgene5
Caption: Multimedia component 1
Genes (98): ACVR1B, ADGRA2, AKT1, AKT2, AKT3, AMER1, APC, ARID1A, ARID2, ASXL1, ATR, AURKA, AXIN1, BMPR1A, BRAF, BRCA1, BRCA2, BRIP1, CCNE1, CDH1, CDH23, CDK12, CDKN1B, CDKN2A, CDKN2B, CIC, CRKL, CTNNA1, CUX1, CYLD, CYP2C8, DDR2, DNMT3A, DRGX, EMSY, EP300, EPHA3, ERBB2, ERBB4, ERCC3, ERCC5, ESR1, FAT1, FCGR2A, FGFR1, FLT4, FOXA1, FOXL2, GAB2, GALNT12, GATA3, HNF1A, IDH1, IDH2, JAK2, KDM6A, KEAP1, KMT2C, LRP4, MAP2K4, MAP3K1, MAPK3, MED12, MID1, MLH3, MTOR, MYB, NAV3, NOTCH2, NOTCH3, NOTCH4, NTRK3, OR4A15, PBRM1, PDCD1, PIK3C3, PIK3CA, PIK3CB, PIK3R2, POLD1, PPM1D, PSMB5, PTCH2, PTEN, ROS1, RUNX1, SDHA, SETBP1, SETD2, SH3BGR, SLX4, STAG1, TET1, TET2, TOP2A, TP53, TSC1, XPO1

Column: mmc1.xlsx-Sheet1-mutgene6
Caption: Multimedia component 1
Genes (82): ABL1, ACVR1B, ALK, APC, ARID1A, ATM, ATRX, AXIN2, AXL, BAP1, BRAF, BRCA1, BRCA2, CASP8, CBL, CCND3, CCNE1, CD22, CD33, CDH1, CDKN2B, CREBBP, CTNNA1, CTNNA2, CTNNB1, CYP2A13, DAXX, DNAH6, DNMT3A, EPOR, ERBB2, ERBB3, ERG, ESR1, FANCM, FAT1, FOXA1, FOXL2, GAB2, GATA3, H2AC16, HNF1A, IL7R, JAK1, JAK2, KDM5A, KDM5C, KDR, KEAP1, KIF26B, KIT, KMT2A, KMT2C, LRP1B, LRRD1, MACF1, MAP3K1, MED12, MSH6, NOTCH1, NOTCH2, NSD1, PIK3CB, PMS1, PMS2, PRDM1, PTPRD, PYHIN1, RARA, RICTOR, RINT1, ROCK1, ROS1, RPS6KB2, SERPINB4, SH3BGR, SRC, STAT3, TBX3, TP53, TSHZ3, TYR

Column: mmc1.xlsx-Sheet1-mutgene7
Caption: Multimedia component 1
Genes (82): ACTB, AR, ARID1A, ATR, AURKA, BCL2, BRD4, BRIP1, BTK, CCND1, CDC73, CDK12, CDK6, CDKN2B, CNTN5, CREBBP, CTNNA1, CYLD, DDR2, DNMT3A, EGFR, EMSY, EP300, EPAS1, ERBB2, ESR1, FANCM, FAT1, FAT2, FCGR2A, FLT1, FLT4, FOXA1, FOXL2, FOXP1, GATA3, GNAS, GRIN2A, H3C2, HDAC1, IDH2, IRS2, JAK1, KDM5A, KDR, KEAP1, KMT2A, KMT2C, LRP1B, MAP3K1, MDM2, MDM4, MED12, MET, MYC, NF1, NOTCH1, NOTCH2, NOTCH3, NOTCH4, NTRK1, PDGFRA, PIK3C2B, PIK3CB, PIK3R1, POLD1, POM121L12, PPM1D, PRKDC, PSMB5, PTCH1, PTCH2, PTEN, RBM10, RECQL4, RHOA, RNASEL, SH3BGR, SMAD2, SMARCA4, TP53, TRIM51

Column: mmc1.xlsx-Sheet1-mutgene8
Caption: Multimedia component 1
Genes (68): ABRAXAS1, ALK, APC, AR, ARID1A, ASXL1, ATM, ATR, AXL, BCOR, BLM, BRD3, CCNE1, CDH18, CDK12, CDK4, CDKN2B, DDR1, DICER1, DNMT3A, EGFR, EMSY, EPHB2, ERBB2, ERCC3, FAT1, FAT2, GATA3, GNAS, GRIN2A, HDAC9, HECW1, IGF1, IL6ST, JAK1, JAK3, KDR, KIT, KLK1, KMT2C, LRP1B, MAP2K2, MAP3K1, MED12, MEN1, MSH3, MTTP, NCAM2, NF1, NOTCH2, NOTCH4, NTHL1, OR6F1, PABPC1, PDCD11, PDGFRB, PIK3CA, PIK3CB, PIK3R2, POLE, PRKN, PTPRD, RANBP2, ROS1, SH3BGR, STAG2, TERT, TP53

Column: mmc1.xlsx-Sheet1-mutgene9
Caption: Multimedia component 1
Genes (57): ABCC11, AFF2, APC, BLM, BRAF, BRCA2, BTK, CCND1, CDC73, CDK12, CDK4, CDK6, CHEK1, CRTAM, DDR1, DDR2, EMSY, EPHB1, EPHB2, ERBB3, ESR1, FAT1, FGFR2, FLCN, FLT4, HRAS, IRS2, KDR, MAPK1, MDM4, MET, MN1, NF1, NFKBIA, NOTCH4, OR4C6, PABPC1, PALB2, PCK1, PDGFRA, PDGFRB, PIK3C2B, PIK3CG, PIK3R1, PMS1, PRKN, PTPRD, RBM10, RET, SF3B1, SH3BGR, SLIT2, TBX3, TMPRSS2, TOP1, TP53, ZFHX3

Column: mmc1.xlsx-Sheet1-mutgene10
Caption: Multimedia component 1
Genes (53): AMER1, APC, AR, ARID1A, AXIN2, BRAF, BRD4, C1QA, CASP8, CDK4, DICER1, ERBB2, ERCC3, ESR1, FAT1, FCGR3A, FGF19, FGFR1, FOXA1, HRAS, IDH2, IL6ST, JAK2, MAP3K1, MAPK3, MET, MLH3, MLLT3, NF2, NKX2-1, NOTCH1, NOTCH3, NOTCH4, NSD1, P4HB, PHF6, PIK3CA, POLE, POM121L12, PTPN11, PTPRD, RAD51C, RBM10, RICTOR, SETBP1, SETD2, SF3B1, SLC35B2, SMO, SPSB4, SVEP1, TP53, ULK3

Column: mmc1.xlsx-Sheet1-mutgene11
Caption: Multimedia component 1
Genes (40): ALK, AR, ARID1B, ATM, BRIP1, CDH23, CDK12, CREBBP, DDR1, DNMT3A, EGFR, EPHA3, ERBB2, ESR1, FAT1, FGF3, H2AC11, IL6ST, JUN, KDM5A, LRP1B, MAP3K1, MCL1, MED12, NF2, NOTCH3, NRXN1, PIK3CA, PIK3CG, PLAC8, PLCG2, RBM10, RHOA, RNF43, SMO, SPINT1, TAF6, TET2, TSC2, XPO1

Column: mmc1.xlsx-Sheet1-mutgene12
Caption: Multimedia component 1
Genes (38): AMER1, ANKRD11, ARID1A, BRIP1, CDC73, CDK12, CECR2, CRKL, CUL3, DAXX, DDR2, DNAH9, EGFR, ELAC2, ERBB2, EXT1, FANCD2, FAT1, FAT2, FGF4, GAB2, GRM3, KDM5C, KEAP1, MEF2B, MSH6, MYC, NOTCH1, PIK3CA, PIK3CB, RELN, RICTOR, RNF43, ROS1, SOX9, SPINT1, TERT, XRCC1

Column: mmc1.xlsx-Sheet1-mutgene13
Caption: Multimedia component 1
Genes (32): ADGRA2, ARID1A, ATRX, AXL, BRD4, BUB1, CDK12, CDKN2B, DNMT3A, EPPK1, FAT1, FGFR1, IL7R, IRF2, JAK3, KRAS, MDGA2, MET, MUTYH, MYC, NF1, NOTCH1, PIK3CB, POLE, PSMB5, ROS1, SMAD2, SMURF2, STAG2, TERT, TSC2, XRCC1

Column: mmc1.xlsx-Sheet1-mutgene14
Caption: Multimedia component 1
Genes (26): ABRAXAS1, AKT1, APC, AXIN1, BRCA2, BRIP1, CARD11, CCNE1, CDK12, FAT2, FBXW7, FGF3, HCLS1, IFNGR1, INPP4B, LRP1B, MITF, MYCL, NBN, OR11G2, PPM1D, PTCH2, SETD2, TET2, TOP1, TP53

Column: mmc1.xlsx-Sheet1-mutgene15
Caption: Multimedia component 1
Genes (19): AKT2, BLM, CD274, CDK12, ESR1, FBXW7, GATA3, H3C4, HDAC4, MLH3, MTOR, PIK3CA, POLE, PTPRD, RAF1, RPS6KB1, SPOP, TJP1, TNFAIP3

Column: mmc1.xlsx-Sheet1-mutgene16
Caption: Multimedia component 1
Genes (19): BRD4, EPHA5, EPHA7, FLT3, GINS4, HRAS, HSP90AA1, IFNGR1, KDM6A, KIT, MPL, NBN, NSD1, PIK3CA, PMS2, PRKCB, SMARCA4, XRCC1, ZFHX3

Column: mmc1.xlsx-Sheet1-mutgene17
Caption: Multimedia component 1
Genes (13): CHD9, ERBB2, FAT1, FAT2, FGFR2, IRS2, JAK3, KLF4, KMT2C, MAGI2, PIK3CA, PIK3R1, STK31

Column: mmc1.xlsx-Sheet1-mutgene18
Caption: Multimedia component 1
Genes (11): CDK12, CDKN2C, DDR2, ERBB2, KDM5C, NTM, PALB2, PIK3CB, TMEM247, XPO1, ZNF711

Column: mmc1.xlsx-Sheet1-mutfreq19
Caption: Multimedia component 1
Genes (6): ABCC11, CDKN1A, DNMT3A, KDM5A, NBN, OR4A15

Column: mmc1.xlsx-Sheet1-mutaa21
Caption: Multimedia component 1
Genes (5): CLEC16A, EPHA5, ERG, NOTCH3, SETD2
